Paper: PMC11371761
Source: Rummagene, which extracts columns of genes from supplementary tables. Genes are given as human symbols even where the study used another organism, and not in the table's order.

Column: fphar-15-1445328.nxml-TABLE_2-Gene
Genes (20): ABCG2, APEX1, CCNH, ERCC1, GSTM1, GSTP1, GSTT1, MAD2L2, MDM2, MTHFR, OGG1, REV1, REV3L, RPA1, RRM1, SLC47A1, TP53, XPA, XPC, XRCC3

Column: Table8.docx-0-Gene
Genes (69): ABCG2, AGXT, APEX1, AQP2, ATM, ATP7A, ATP7B, BCL2, BRCA1, CASP10, CASP3, CASP8, CCN4, CDC25A, CHEK2, CYP2E1, EPO, EXO1, GADD45A, GADD45B, GADD45G, GSTA1, GSTM3, HMGB2, HSPA4, HSPB1, HSPE1, MAD2L2, MAP2K4, MAP2K7, MAP3K4, MAPK14, MAPK8, MAPK9, MAPT, MDM2, MIF, MLH1, MLH3, MMP2, MPO, MRE11, MSH2, MSH3, MSH5, MSH6, PARP1, PMS1, PMS2, POLK, POLQ, RAC1, RAD23B, RAD51, RAD52, REV1, REV3L, RICTOR, RPA1, SIRT1, SLC2A1, STAT3, TMEM205, TP53, VCP, WRN, XRCC2, XRCC3, XRCC5

Column: Table7.docx-0-Gene
Genes (21): ABCG2, APEX1, CCNH, ERCC1, ERCC4, GSTM1, GSTP1, GSTT1, MAD2L2, MDM2, MTHFR, OGG1, REV1, REV3L, RPA1, RRM1, SLC47A1, TP53, XPC, XRCC1, XRCC3
